Gene lists read by software from the paper's tables and supplementary files (Rummagene). Names were converted to human gene symbols, whatever the organism studied; row order is not kept.

Genes (826): ABCA10, ABCC6, ABL2, ACADVL, ACAP1, ACE, ACSF2, ACTA2, ACVR1, ACVR1B, ADAM10, ADAM8, ADAMTS13, ADAMTS14, ADGRA2, ADGRE3, ADGRG3, ADGRL1, ADM, ADPGK, ADRB3, AFDN, AGPAT2, AGRN, AGTPBP1, AHNAK2, AIFM2, AJM1, AK4, AKT1S1, AKT3, ALDOA, ALDOC, ALKBH6, AMPH, ANAPC10, ANG, ANKEF1, ANKRD12, ANO8, ANPEP, ANTXR2, AOC2, APBB1, APEX2, AREG, ARHGAP31, ARHGAP32, ARHGAP9, ARHGEF10L, ARHGEF17, ARID3B, ARL11, ARL6, ARLN, ARRDC3, ASAP3, ASPH, ATF5, ATOSB, ATP2C1, ATP8B3, BANK1, BCAT1, BCKDK, BCL2L11, BCL6, BCL9, BEST1, BEX3, BHLHE40, BMAL1, BMAL2, BMPR1A, BNIP3, BORA, BST1, BTG3, C17orf107, C17orf58, C17orf75, C1QTNF1, C1RL, C1orf162, C2orf80, C3orf18, C9orf72, CA12, CA13, CABIN1, CABLES2, CABP1, CACNA1G, CADM4, CALM1, CARMIL3, CASKIN2, CASS4, CASTOR2, CATSPER1, CAVIN4, CBLN3, CBX4, CBX6, CCDC138, CCDC15, CCDC163, CCDC170, CCDC24, CCL13, CCL18, CCL2, CCL23, CCL3, CCL7, CCM2L, CCR3, CCR5, CD209, CD226, CD300E, CD300H, CD300LF, CD33, CD40, CD44, CD80, CDC42EP5, CDC42SE1, CDKN1A, CDKN2D, CEACAM3, CEACAM4, CEBPB, CEBPE, CEMIP2, CEP170, CEP170B, CEP43, CERCAM, CFAP119, CFAP161, CFAP20DC, CFAP251, CFAP58, CFAP97D1, CH25H, CHD3, CHDH, CHPF, CHST11, CHST2, CHSY1, CISH, CITED2, CLCF1, CLDN23, CLEC4A, CLEC4D, CLEC4G, CLEC7A, CLIC1, CLN3, CLSTN3, CMTM4, CMTM6, CNN2, COG7, COL7A1, COLEC12, COXFA4L3, CR1, CREB3L1, CREB5, CREG2, CRTC3, CRYM, CSAD, CSF2RB, CSRNP1, CTSC, CTSH, CTTN, CXCL1, CXCL16, CXCL2, CXCL3, CXCL5, CXCL6, CXCL8, CXCR1, CXorf38, CYBB, CYFIP2, CYP1B1, CYP2S1, CYP3A5, CYTIP, CYYR1, DARS1, DBNDD2, DCHS1, DCUN1D3, DDIT4, DEF6, DENND11, DENND1C, DENND3, DGKA, DHRS13, DLEU7, DLG4, DNAH11, DNAH17, DNAJC18, DNAJC5B, DNAL1, DNASE1, DNM2, DOCK5, DOK3, DPCD, DPYSL4, DRC7, DSC2, DUSP4, EAF1, ECE1, ECM1, EEF2K, EEIG2, EFEMP2, EFNA3, EFNA4, EGLN1, EGLN3, EHD2, EIF4G3, ELAPOR1, ELF3, ELK3, ELOVL7, EML3, ENG, ENO1, ENO2, ENPP2, ENPP4, ENPP5, EPB41L3, EPHA1, EQTN, EREG, ERFL, ERMN, ESPNL, F2RL1, FADS3, FAM110B, FAM124A, FAM241A, FBF1, FBXL5, FCAR, FCGR2B, FCGR3A, FCGR3B, FERMT2, FES, FGF11, FHAD1, FJX1, FKBP11, FLOT1, FLVCR2, FMNL1, FNDC3B, FNDC4, FOXP4, FPR2, FURIN, FYN, G0S2, GADD45A, GADD45G, GAPDH, GAREM2, GCLM, GDPD5, GGN, GGT1, GGT5, GJC2, GLI3, GLT1D1, GLUL, GNA12, GNA15, GNAQ, GNB2, GNB5, GPI, GPR27, GPR68, GPSM1, GRIN3B, GTPBP2, GUCY2D, GYS1, H1-2, H3-3B, HAT1, HBEGF, HCAR2, HCAR3, HCFC1R1, HCK, HDAC4, HDAC9, HEATR6, HECW2, HELB, HES1, HEXIM1, HILPDA, HIP1, HK1, HK2, HLA-DQB1, HLA-DQB2, HLA-DRA, HLA-DRB1, HRH4, HS3ST1, HSPA2, ICAM1, ICAM5, IER3, IFFO2, IFNGR1, IFT22, IFT56, IFT57, IFT70A, IGLON5, IKZF4, IL17RB, IL1A, IL1B, IL1R2, IL21R, IL2RA, IL4R, IL6, IL6ST, IL7R, INAFM2, INSIG2, IPO8, IQCC, IRAK1, IRAK3, IRF2BP2, ITGA5, ITGB3, ITGB7, ITGB8, IVNS1ABP, JMJD6, KANK1, KCNH6, KCNJ15, KCNN3, KCTD17, KHNYN, KIAA0040, KIAA1671, KIF13A, KIF21B, KIF3C, KIFC3, KLC2, KLF9, KLHDC9, KLHL2, KMO, KNDC1, KREMEN1, KRT7, KSR1, LAMA3, LAMB3, LAMC1, LAMC2, LAMP3, LDHA, LDLRAD3, LEPR, LEPROT, LETM2, LIMS1, LIPN, LLGL2, LOC112694756, LPAR4, LRP12, LRP5, LRRC63, LRRC75B, LRRC8E, LTBP2, LTBP3, LYRM1, MACC1, MAOA, MAP1LC3C, MAP2K1, MAP3K20, MAP3K5, MAPK13, MAPKAPK2, MAPRE3, MARCKSL1, MARCO, MAS1, MATCAP1, MB21D2, MBOAT2, MBOAT7, MC1R, MED25, MEI1, MESP1, MICA, MICAL2, MIDN, MMP12, MMP19, MN1, MOB3A, MOB3B, MOB4, MOCOS, MPHOSPH6, MPP3, MRC1, MRPS6, MS4A14, MS4A6E, MSANTD3, MT1E, MT1F, MT1G, MT1H, MT1X, MTF1, MTHFS, MTMR6, MUCL1, MXD1, MXRA7, MYBL1, MYCBPAP, MYO1C, N4BP1, N4BP2, NAALADL1, NAB1, NAGS, NASP, NAT14, NCF2, NDP, NDRG1, NDST2, NDUFV2, NECTIN2, NECTIN4, NEIL1, NFKBIE, NFKBIZ, NHERF2, NKIRAS1, NLRP12, NLRP3, NMNAT2, NOD2, NOL4L, NPC1, NPTN, NPTXR, NRG1, NRM, NRN1, NRP1, NRSN2, NSRP1, NSUN3, NSUN7, NT5C3B, NTSR1, NUP58, OAZ3, ODAD3, ODAD4, ODF2L, OLFML2B, OLIG2, OSCAR, OSTM1, P2RY14, P2RY2, P4HA1, P4HA2, P4HTM, PANX2, PAPLN, PAPSS2, PAQR4, PARP12, PASK, PCBP4, PCNX1, PCOLCE, PCSK5, PDE4A, PDE7A, PDK1, PDLIM2, PDPN, PDSS1, PDXK, PEA15, PER1, PET100, PF4, PFKFB4, PFKP, PGA5, PGK1, PGM1, PGM2L1, PHC2, PICALM, PIM1, PKD2, PKM, PKN3, PLAU, PLAUR, PLB1, PLCH1, PLD2, PLEC, PLEKHA7, PLEKHG2, PLEKHN1, PLK2, PLK3, PLOD2, PLP2, PLSCR1, PLXNA2, PLXNB1, PLXNB3, PNPLA2, POFUT4, POLN, PPBP, PPFIA4, PPM1N, PPP1R13L, PPP1R16A, PPP1R3G, PRAG1, PRDM8, PRDX2, PRKCD, PRKD2, PROB1, PROK2, PROSER2, PRRC1, PRSS27, PRSS53, PSMA6, PSMC1, PTAFR, PTGFRN, PTGS2, PTK6, PTPN12, PTPN6, PTPRF, PTPRH, QSOX1, QSOX2, R3HDM4, RAB11FIP5, RAB31, RAB34, RAB37, RAI14, RALGDS, RAPGEF5, RASA2, RASAL3, RASSF5, RASSF7, REEP1, REEP3, RELT, RFX2, RGS14, RHOC, RIN1, RIPK3, RNASE4, RNF149, RNF24, RORA, RPGR, RPL39L, RPS6KA5, RRAS, RSKR, RSPH9, RTEL1, RTL8B, RTN2, RUNX1, RUSC2, RYBP, S100A12, S100A9, S100B, S100Z, S1PR2, SAMD1, SAMD10, SAR1A, SBNO2, SCG3, SDC4, SDCCAG8, SEC61G, SELENOT, SELENOW, SELPLG, SEMA3B, SEMA4B, SEMA4D, SEMA4G, SEPTIN10, SEPTIN6, SFXN1, SH3BP2, SHISA4, SHKBP1, SIGLEC12, SIK3, SINHCAF, SIPA1L1, SIRPB1, SIRPB2, SKIL, SLA, SLAMF1, SLAMF9, SLC12A4, SLC12A5, SLC16A10, SLC16A3, SLC16A6, SLC22A4, SLC22A5, SLC25A19, SLC25A37, SLC25A48, SLC2A1, SLC2A3, SLC39A8, SLC41A2, SLC43A3, SLC44A1, SLC46A2, SLC5A3, SLC6A8, SLC7A11, SLCO3A1, SLCO4A1, SLX4, SMAD6, SMAD7, SMCO2, SMOX, SMURF1, SNAI1, SOCS1, SOCS2, SORL1, SP140, SPACA6, SPAG4, SPATA13, SPHK1, SPINT2, SPMIP1, SPRED2, SPRED3, SRC, ST20-MTHFS, STARD8, STEAP1, STEAP1B, STEAP3, STEAP4, STK17A, STK17B, STRADA, STRIP2, STRN3, STX1A, STX6, SUCNR1, SUSD2, SV2A, SYCP2, SYNGAP1, SYT11, TBC1D22B, TBC1D30, TBL1XR1, TBX3, TCAF2, TCN1, TET2, TFPI, TGFB1I1, TGFBI, TGFBR1, THBD, THOC1, TIMP1, TLE4, TMC4, TMCC3, TMEM107, TMEM121B, TMEM132A, TMEM145, TMEM163, TMEM165, TMEM236, TMEM45B, TMEM67, TMEM71, TMEM72, TMOD2, TMTC1, TNFRSF9, TNFSF13, TNFSF9, TNIK, TNIP3, TNNT1, TOGARAM2, TP53INP2, TPD52, TPI1, TPST1, TRAF1, TRDMT1, TREM1, TREML2, TSFM, TSKS, TSPAN7, TSPAN9, TSPYL2, TSTD1, TUBA1C, TUBB3, TWSG1, TXNIP, UBA6, UBALD2, UBE2D1, UBE2F, UBE2W, UGP2, UNC13D, UQCC6, USB1, USP11, USP3, USP32, VAC14, VAMP4, VCAN, VDR, VEGFA, VGLL4, VLDLR, VMO1, VSIR, VSTM1, VTN, WASF1, WDR54, WDR90, XRCC4, YEATS2, YWHAH, ZC3H8, ZDHHC20, ZMYND15, ZMYND8, ZNF207, ZNF219, ZNF34, ZNF462, ZNF469, ZNF609, ZSCAN20, ZSWIM4
Column: pnas.2107394119.sd01.xlsx-K-means_clusters-Unnamed_3

Genes (359): AASS, ABHD17C, ABI3, ACOD1, ACSL5, ACTR3C, ADAM19, AGTRAP, AIM2, AKR1A1, ALPK1, AMER1, AMOTL2, ANK1, ANKLE1, ANKRD1, ANKRD22, ANKRD44, ANOS1, ANTXR1, AP3B2, APOBEC3A, APOBEC3G, APOBEC3H, APOL1, APOL3, APOL6, APOO, ARAP2, ARFGAP3, ASAH2B, ASPHD2, ATP13A2, AURKC, AUTS2, B2M, B4GALT5, BATF2, BHLHE41, BTN2A2, BTN3A1, BTN3A3, C12orf75, C19orf84, C1QB, C1R, C21orf91, CALHM6, CASP1, CASP4, CASP5, CBR1, CCDC146, CCDC28B, CCL19, CCL20, CCL8, CCNL1, CD19, CD274, CD38, CD40LG, CD72, CD74, CDC25B, CELSR3, CGAS, CIITA, CIMAP1B, CLU, CNTLN, CR1L, CTLA4, CTNND2, CXCL10, CXCL11, CXCL12, CXCL9, CYB561, CYSLTR2, DAPK2, DAPP1, DHX58, DOK5, DPP9, DPYS, DTD2, DTX3L, DYNLT1, EBI3, EFHD2, EHBP1L1, EML5, EPSTI1, ERVK3-1, ETV6, ETV7, FAM169A, FAM20A, FBXO6, FCGR1A, FMNL3, FOXP2, FPR1, FSD1, FYB1, GBP1, GBP2, GBP4, GBP5, GCH1, GHRL, GIMAP5, GIMAP7, GNG10, GNGT2, GOLGA8B, GPR141, GPR155, GRIN3A, GRIPAP1, GSAP, GSDMD, GZMA, GZMB, GZMH, GZMK, HAPLN3, HAUS7, HIC1, HLA-B, HLA-DOA, HLA-DPA1, HLA-DQA1, HLA-DRB5, HLA-E, HLA-F, HMGN4, HORMAD1, HS3ST3A1, HSD11B1, HSH2D, HTRA4, IDO1, IDO2, IFI27, IFIH1, IFITM3, IGFLR1, IKBKE, IL12RB1, IL12RB2, IL15, IL15RA, IL17A, IL18R1, IL18RAP, IL27, IL31RA, IL32, IL7, INSL3, IRF1, IRF7, IRF9, ITGA1, ITGA7, ITPR3, ITPRIPL1, JAK3, KCND1, KCNJ2, KIF5C, KLHDC7B, KRTCAP2, KYNU, LAD1, LAG3, LAIR1, LAP3, LCP2, LIPC, LRRC61, LRRCC1, LRRK2, LTBP4, LY75, LYPD5, LYSMD2, MAD2L2, MAP1LC3A, MAP3K7CL, MAX, MCOLN2, MCTP2, MDGA1, MDK, MMP25, MOV10, MT2A, MTG1, MUC1, MVP, MYH10, MYH3, MYO5B, NBEAL2, NCF1, NCR3, NEO1, NEURL3, NID2, NLRC5, NME8, NMI, NR1H3, NT5DC4, NUAK2, NUB1, OAS2, OAS3, OLFML2A, OPTN, ORAI2, OSBPL6, P2RX5, PAG1, PALM2AKAP2, PARP10, PARP11, PARP14, PARP9, PCGF5, PDCD1LG2, PDE4B, PERP, PIM3, PLA2G2D, PLAAT4, PLCXD2, PLEKHG3, PLEKHO1, PLTP, PPA1, PPTC7, PRAF2, PRDX1, PRF1, PRKCB, PRPS2, PRRT2, PSMB10, PSMB9, PSME1, PSME2, PSTPIP2, PTGDS, PTGER2, PTGER4, PTGES, PTPN1, PTPRC, RAB12, RAB15, RAB39A, RAB4B, RASA4, RASAL1, RASGRP1, RASSF4, RDX, REC8, REEP4, RERE, RFX5, RHBDF2, RMC1, RNF144B, RNF157, RNF213, RNF217, RORC, RUFY3, SCART1, SECTM1, SERPINA1, SERPING1, SETBP1, SH2D2A, SH2D3C, SIGLEC8, SLAMF7, SLAMF8, SLC25A45, SLC27A2, SLC2A6, SLC31A2, SLC37A3, SLC4A10, SMPD2, SNX10, SOX5, SP110, SPATA25, SPHK2, SSH2, STAP2, STAT1, STAT2, STX11, STX1B, SYNPO2, SYP, TAP1, TBX19, TENM4, THEMIS2, TIFA, TIFAB, TJP2, TLR8, TMEM229B, TMPRSS3, TNFAIP3, TNFRSF18, TNFRSF4, TNFSF10, TNFSF13B, TRAF2, TRAFD1, TRANK1, TREML4, TRERF1, TRIM69, TTC16, TXN, TYMP, UBAP1L, UBE2L6, UBE2Z, UBXN10, USP6NL, UTRN, VAMP5, VCAM1, VMP1, VNN2, VRK2, WARS1, XCL2, XRN1, YBX3, YPEL2, ZBED2, ZBTB32, ZC3H12A, ZFAND4, ZNRF2, ZWILCH
Column: pnas.2107394119.sd01.xlsx-K-means_clusters-Unnamed_4

Genes (541): A2M, ABCA3, ABHD14B, ABHD17A, ABLIM3, ABRACL, ABRAXAS1, ACTN2, ACTRT3, ACYP2, ADGRG6, ADRB2, AGPAT5, AHCY, AIG1, AKAP7, ALDH16A1, ALDH7A1, ALK, AMACR, AMOT, ANAPC13, ANKRD36C, ANKRD9, ANTKMT, ANXA4, ANXA9, ARHGAP15, ARHGAP4, ARHGAP6, ARL5A, ARL5C, ARMC6, ARMCX6, ARVCF, ASB9, ASIC1, ASTN2, ATG4C, ATP1B1, ATP6V0E2, ATP7A, ATP7B, ATP8B4, AZU1, B9D1, BACE2, BAG2, BCKDHB, BCL2, BIN1, BIVM, BLVRA, BLVRB, BMP2, C10orf143, C15orf61, C1orf53, CABLES1, CACNA2D3, CACNB4, CALM2, CALM3, CAPN2, CAPN5, CC2D2A, CCDC169, CCDC78, CCNQ, CD180, CD200R1, CD28, CD320, CDK4, CDK6, CDR2, CFAP46, CFAP61, CHADL, CHCHD10, CHID1, CIROZ, CISD1, CLCN6, CLEC19A, CLYBL, CMBL, CMTM7, COA7, COMTD1, COQ4, COX7A1, COXFA4, CPEB3, CRACD, CST3, CTH, CTSV, CUEDC1, CUTA, CYP4F12, CYP4V2, CYP51A1, DAAM1, DAB2, DCAF4, DCBLD2, DDIT4L, DECR2, DENND10, DEPTOR, DGLUCY, DHRS12, DHRS3, DIPK2A, DMAC1, DMPK, DMWD, DNM1, DNMBP, DNPH1, DPH5, DRAM2, DST, DTNA, DUSP23, DUSP7, ECI2, EGF, EGFL7, EHHADH, EI24, EIF2D, EIF4A2, EIF4B, EMB, ENC1, ENDOG, ENTPD1, EPB41L2, EPDR1, EPM2A, EPS15, EPS8, ERG28, ERP29, ERVFRD-1, EVC, EYA2, FABP3, FAM13B, FAM50B, FAM86B1, FARP1, FAXDC2, FBXO16, FBXO31, FBXW8, FCER2, FCGBP, FCHSD2, FEZ2, FGF13, FNTB, FOXO3B, FRMD4A, FRMD4B, FSCN1, FUNDC1, FZD1, FZD9, GALE, GALK2, GALNT14, GALNT3, GAMT, GAREM1, GATM, GDPD1, GLCCI1, GLYATL1, GMPR, GNG2, GNPDA1, GOLIM4, GPBAR1, GPD1L, GPR34, GPRASP2, GPRASP3, GREB1, GRIP1, GSDMA, GSTM2, GYPC, HABP4, HADH, HEMK2, HMSD, HOMER3, HRH1, HTR2B, HYLS1, IDH1, IFI44, IGFBP4, IGSF6, INKA1, ITGA9, KAT2A, KCNQ1, KCTD12, KCTD3, KHK, KIF17, KLF2, KLRC4, KLRK1, KRT10, L3HYPDH, LBX2, LDAH, LDLRAD4, LGALS9, LGI2, LGR4, LILRB5, LIPA, LPAR5, LRP11, LRP3, LRRC4, LTC4S, LURAP1, LYL1, LYRM4, LYVE1, MACIR, MAMDC2, MAML3, MANEA, MAP4K4, MAP7, MAP7D3, MARVELD3, MBLAC2, MCC, MCOLN1, MCRIP1, MDN1, MEF2C, MEST, METAP1D, MFAP3L, MGST2, MID1IP1, MLC1, MLLT3, MNAT1, MORC1, MRO, MRPL41, MSR1, MTERF2, MTUS1, MXD4, MYLIP, MYO10, MYZAP, NABP1, NARS2, NBEA, NCKAP1, NCOA7, NCR3LG1, NDN, NDUFAF2, NEU1, NFXL1, NHLRC2, NINJ2, NIPSNAP2, NIPSNAP3A, NME4, NSDHL, NT5DC1, NT5M, NUDT12, NUDT7, OGDH, OLFML3, OR2W3, OSBPL7, OSGIN1, PANK1, PARP15, PARVB, PCCA, PCCB, PCDH12, PCDHGA10, PCED1B, PCM1, PDIA6, PEBP1, PEG3, PER3, PEX12, PGA3, PGAP1, PGLS, PHYH, PIK3C2B, PIK3CG, PIP4P2, PIPOX, PKD1L3, PLA2G15, PLD6, PLEKHA5, PMVK, PNMA6A, POLR2L, PON2, POPDC1, PPM1H, PPP1R26, PRELID3A, PRKACB, PRKN, PRMT6, PRR5, PRSS23, PTER, PTPDC1, PTPN21, PTPRN2, PTRH1, PXMP4, PYGL, PYROXD2, QDPR, QPRT, RAB32, RAB33B, RAB3A, RAG1, RASGEF1C, RASGRF1, RAVER2, RCN3, RCSD1, RDH13, RFX4, RGS18, RGS9BP, RHOB, RHOBTB1, RILPL1, RIMS3, RNASE1, RNASE10, RND3, RNF125, RNF141, RNF150, RNFT2, RNH1, RNLS, RPL10, RPL11, RPL12, RPL13, RPL13A, RPL14, RPL18, RPL18A, RPL19, RPL29, RPL30, RPL31, RPL34, RPL37, RPL5, RPL6, RPL7, RPL7A, RPLP0, RPLP1, RPP25, RPS11, RPS12, RPS13, RPS14, RPS16, RPS18, RPS23, RPS24, RPS27, RPS28, RPS3A, RPS4X, RPS5, RTL10, S100A1, SCAMP5, SCD, SCN1B, SDC3, SDHAF3, SERPINB2, SERPINB6, SFMBT2, SFXN2, SGMS1, SH3GL1, SH3TC1, SHMT1, SHMT2, SIGLEC1, SIN3B, SIRT4, SIX5, SKP2, SLC12A7, SLC16A1, SLC16A7, SLC22A23, SLC25A23, SLC25A38, SLC29A4, SLC2A9, SLC37A2, SLC38A6, SLC38A7, SLC39A10, SLC4A7, SLC9A9, SLC9B1, SMAD3, SNRPN, SNX24, SNX6, SORD, SOX12, SOX13, SPAG16, SPATA24, SPECC1, SSR4, STAB1, STAG3, STARD13, SUCLG2, SULT1A2, SUSD1, SV2B, SYDE2, SYT1, TACR2, TCEAL1, TDO2, TENT2, TESC, TFAP2C, TFDP2, THADA, THNSL1, THRB, TMEM120B, TMEM191B, TMEM191C, TMEM192, TMEM223, TMEM64, TMIGD3, TMT1B, TNFRSF11A, TNFRSF21, TNFSF8, TP53INP1, TPPP, TRAPPC2L, TRAPPC5, TRAPPC6A, TRIB3, TRIM14, TRIM5, TRIM58, TRPM8, TRPS1, TSGA10, TSPAN15, TSPYL1, TTC23, TUBB1, TUBB2A, TXNDC5, TXNRD3, UAP1L1, UNC13B, UQCC5, UQCRC2, URI1, USP18, WDR36, WLS, XYLB, YBX1, ZBED3, ZCCHC24, ZCWPW1, ZFAND1, ZFP36L2, ZHX3, ZKSCAN4, ZNF114, ZNF135, ZNF229, ZNF233, ZNF285, ZNF296, ZNF30, ZNF311, ZNF382, ZNF391, ZNF428, ZNF443, ZNF485, ZNF502, ZNF503, ZNF573, ZNF662, ZNF667, ZNF677, ZNF69, ZNF696, ZNF703, ZNF717, ZNF761, ZSWIM7
Column: pnas.2107394119.sd01.xlsx-K-means_clusters-Unnamed_5

Genes (577): AACS, ABAT, ABCA2, ABCA6, ABCG2, ABHD10, ABI2, ACAP3, ACOT2, ACOT4, ACVR2A, ADAM15, ADAMTS5, ADGRB3, ADK, ADORA2B, ADRA2B, AFAP1L1, AFMID, AHI1, AKR1E2, ALDH1L2, ALDH5A1, AMZ1, ANGPT4, ANKRD13D, ANKRD16, ANKRD63, ANKS6, ANO5, AOC1, APOD, ARHGAP10, ARHGAP20, ARHGAP42, ARHGEF9, ARSG, ASPHD1, ASPNAT, ATF3, ATIC, ATP5F1D, ATP6V0D2, AVPI1, B3GALNT2, BAHCC1, BAIAP2, BBLN, BICD1, BRICD5, C11orf21, C19orf38, C1QTNF6, C1orf115, C1orf35, C2CD2, C2orf92, CA2, CABP4, CAPN3, CAPS, CARD14, CARD9, CARNMT1, CBARP, CCDC125, CCDC85B, CCDC88B, CCNA1, CCNB1IP1, CCND1, CCNG1, CCT6B, CD1A, CD1C, CD1D, CD1E, CD276, CD300LB, CD52, CD83, CDC42EP1, CDCP1, CDH1, CDH23, CDIP1, CDKN2B, CEBPA, CEP70, CEP83, CES3, CFH, CHI3L1, CHIT1, CHRNA1, CHRNA3, CLCN1, CLDN12, CLEC10A, CLIP2, CLMB, CNIH3, CNKSR3, COL18A1, COL1A1, COL9A2, COQ8A, CPED1, CPNE9, CRABP2, CROCC2, CRTAM, CSPG4, CST6, CTDSPL, CX3CR1, CXCR5, CYP19A1, CYSLTR1, CYTL1, DENND2B, DENND5B, DIMT1, DIRAS1, DIXDC1, DLX3, DNAAF10, DOCK1, DOCK3, DOCK6, DOK2, DOP1B, DPP4, DPYSL3, DTX4, DUSP14, DYNLT2B, ECSIT, EDA2R, EEF1A1, EEF1B2, EEF2, EGR2, EHF, EIF2A, EIF3E, EIF3L, ENAH, ENDOD1, EPHB6, EPS8L1, ESYT1, EVI2B, EVL, EXTL2, FABP4, FABP5, FAIM, FAM117A, FAM117B, FAM124B, FAM131B, FAM151B, FAM156A, FAM43A, FAM53A, FAM81A, FAM9B, FARSB, FASTKD1, FBN2, FCER1A, FCHO1, FCMR, FCN1, FDXR, FGD4, FGR, FH, FHIP1B, FLRT2, FMO5, FNDC10, FRY, FTCDNL1, FUT8, FXN, GAL, GALM, GAPT, GARIN1A, GASK1A, GCHFR, GCSAML, GDF15, GGCT, GIPC3, GLIPR1, GP1BA, GPAT2, GPAT3, GPC4, GPER1, GPLD1, GPR153, GPR55, GPR82, GUSB, H3C6, HACD1, HACD4, HAL, HERC6, HES2, HES6, HGH1, HHAT, HLA-DPB1, HLTF, HMG20B, HMGN3, HMOX2, HPGDS, HR, HS6ST1, HSD3B7, HSPB1, HSPB7, HSPG2, ICAM4, IDUA, IFI27L2, IFNLR1, IGBP1, IGFBP7, IGSF10, IL22RA2, IL27RA, IL36R, IPO7, ISOC2, ISYNA1, ITGA3, ITGAE, ITPKB, IVD, JUND, JUP, KBTBD8, KCNE1, KCNF1, KCNJ1, KCP, KDR, KIAA0825, KLF8, KLHL30, KLHL42, LARGE1, LAYN, LCAT, LDHD, LGALS2, LGALSL, LIMD2, LMO7, LOC102724023, LOC112267968, LOXL3, LPAR2, LRFN4, LSP1, LTB4R, LTB4R2, LY6E, LYNX1, LYPD1, MACROH2A2, MAGED1, MANSC1, MAP1A, MAP4K3, MARVELD1, MATK, MBNL3, MBOAT1, MCCC1, MCF2L, ME3, METTL22, MEX3B, MFAP4, MFSD12, MICAL3, MMACHC, MME, MMP17, MMP2, MOGAT1, MPP7, MREG, MRGPRF, MRPL1, MRPL12, MRPL37, MRPL4, MRPL58, MRPS27, MRTFA, MSRA, MT-ND1, MTAP, MTFMT, MYBPH, MYEOV, MYL9, MYO15A, NAP1L1, NAPSA, NAV2, NDUFAF8, NECAB3, NES, NFAM1, NICOL1, NLE1, NLRP1, NLRX1, NME2, NMRK2, NOA1, NPAS1, NPM3, NR4A3, NRIP3, NT5DC3, NUDT19, NUDT6, NUMBL, NWD1, OLFM1, OPRL1, OTUB2, OVGP1, OVOL1, P2RX6, P2RY11, P2RY12, P3H2, PABPC1, PABPC1L, PADI4, PALD1, PAOX, PARVG, PC, PCBD2, PDE7B, PDIA5, PEX7, PGBD5, PGM2, PGM5, PHETA1, PHLDA3, PHOSPHO1, PIEZO1, PIP5K1B, PKD1L1, PKDCC, PKIB, PLA2G6, PLCB1, PLD4, PLEKHG4, PLEKHG5, PLIN4, PLPP5, PMFBP1, PNPLA3, PODNL1, POFUT3, POLG2, POP5, PPAN, PPDPF, PPIL3, PPM1E, PPM1J, PPP1R14B, PRADC1, PRDM11, PRKAR1B, PRSS21, PRSS33, PSD3, PSEN2, PTGER3, PTMS, PTRHD1, PUSL1, PYCARD, RAB11FIP4, RAB36, RAB40B, RAB44, RAB5IF, RABEP2, RAMP1, RAP2A, RAPGEF3, RAPGEFL1, RASL11A, RASL11B, RASSF1, RBM43, RBP4, RBP7, RCCD1, REEP6, RETREG1, REX1BD, RGS12, RGS2, RGS20, RHOBTB2, RNF128, RNF166, ROBO3, ROBO4, ROR1, RPH3A, RPL10A, RPL22, RPL27A, RPL3, RPL4, RPL8, RPS2, RPS8, RPSA, RTKN, RTN4R, RTN4RL1, RYR1, SARDH, SARS2, SCFD2, SDSL, SEMA3G, SEMA7A, SESN1, SESN3, SEZ6L, SEZ6L2, SFXN5, SGCG, SH3BP4, SHROOM1, SIDT2, SIRT5, SLC17A9, SLC1A4, SLC24A4, SLC26A11, SLC33A2, SLC35F2, SLC39A3, SLC49A3, SLC6A12, SLC6A7, SLFN11, SLFN12, SNAI3, SNED1, SNX21, SOX4, SPAG17, SPAG8, SPATA12, SPATA18, SPATC1L, SPOCD1, SPOCK1, SPOCK3, SPP1, SPRY2, SPSB1, SPTA1, SPTBN4, SRM, SRPRB, SRSF8, SSBP4, ST7, STAC3, STK38L, STUM, SUSD4, SYNGR1, TAGLN, TARBP1, TBC1D4, TDRD9, TES, TET1, TGFB2, THG1L, THOC3, TIAM1, TIE1, TIMP3, TIMP4, TLN2, TM4SF19, TM6SF1, TMEM114, TMEM117, TMEM130, TMEM158, TMEM160, TMEM169, TMEM177, TMEM182, TMEM266, TMEM38A, TMEM53, TMEM8B, TMEM91, TMTC4, TNNI2, TNNT3, TOB1, TOP1MT, TP53I3, TPRG1, TRAF4, TREM2, TRIM2, TRIM45, TRIM46, TRIM9, TRNP1, TSPAN32, TST, TTC28, TTC8, TTLL11, UBTD1, UBXN11, USP2, UTP20, VANGL1, VARS1, VCL, VMAC, VWF, WFS1, WIPF3, WNT5B, YDJC, ZDHHC23, ZNF138, ZNF316, ZNF366, ZNF486, ZNF581, ZNF618, ZNF697, ZNF711, ZNF714, ZNF738, ZNF74, ZNF786, ZNRF3, ZSCAN31, ZYX
Column: pnas.2107394119.sd01.xlsx-K-means_clusters-Unnamed_6

Paper: PMC9169908 (part 2 of 2)
